Source: Rummagene, which extracts columns of genes from supplementary tables. Genes are given as human symbols even where the study used another organism, and not in the table's order.

Genes (6): CARMIL1, CARMIL2, CARMIL3, CD2AP, PLEKHO1, RCSD1
Column: v1.xml-Table_1-Protein

Paper: PMC4271544
